Paper: PMC6037029
Gene lists read by software from the paper's tables and supplementary files (Rummagene). Names were converted to human gene symbols, whatever the organism studied; row order is not kept.

Column: thnov08p3517s2.xlsx-Sheet1-Unnamed_0
Caption: Supplementary table S1  Click here for additional data file
Genes (17): DDB2, IGFBP3, GADD45A, BAX, TP53I3, TNFRSF10B, PMAIP1, HUWE1, FAS, THBS1, MDM2, SFN, RRM2B, TP53, CD82, CDKN1A, SERPINE1
